Gene lists read by software from the paper's tables and supplementary files (Rummagene). Names were converted to human gene symbols, whatever the organism studied; row order is not kept.

Genes (5): DLX1 ITGA4 ZNF671 SOX17 ASTN1
Column: 12885_2025_Article_13671.nxml-Table_4-Markers

Paper: PMC11863769
